Paper: PMC10772457 (part 7 of 14)
Source: Rummagene, which extracts columns of genes from supplementary tables. Genes are given as human symbols even where the study used another organism, and not in the table's order.

Column: mmc6.xlsx-DEG_Cluster17-Cluster_17_2
Genes (553): ABCA1, ABHD2, ACSL3, ACTB, ACTG1, ADRB2, AIF1, ALDH1A1, ALDH2, ANKRD28, ANXA1, ANXA2, APEX1, APOBEC3A, AQP9, ARHGAP45, ARHGEF2, ARID3A, ARL4C, ARPC1B, ARPC5, ATF4, ATF5, ATP13A3, ATP2B1, ATP5F1A, ATP5F1E, ATP5MF, ATP5MK, ATP6V0E1, B2M, B3GNT2, BASP1, BCL2A1, BID, BLVRA, BORCS7, BRD2, BRWD1, BTF3, BTG1, BZW1, C5AR1, CALM1, CAPG, CARD19, CBL, CBX6, CCL2, CCL3, CCL3L1, CCL4, CCL5, CCL7, CCND3, CCNI, CCT6A, CD14, CD1D, CD36, CD37, CD4, CD44, CD48, CD74, CD84, CD86, CD93, CDV3, CEBPB, CEBPD, CFL1, CH25H, CHCHD10, CIB1, CIITA, CIRBP, CITED2, CLEC12A, CLEC7A, CLU, CMPK2, CMTM6, CNBP, CNIH1, COPS3, COQ7, CORO7, COTL1, COX6A1, COXFA4L3, CPEB4, CPVL, CR1, CRBN, CRTAP, CSDE1, CSF2RA, CSF3R, CSNK1D, CTDSP2, CTNNB1, CTSD, CXCL10, CXCL11, CXCL16, CXCL8, CXXC5, CYBA, DBI, DDX17, DDX5, DDX6, DDX60, DHRS9, DNAAF1, DNAJB4, DNAJC7, DUSP1, DUSP2, EEF1A1, EEF1B2, EEF1G, EEF2, EHD1, EIF1, EIF2S3, EIF3D, EIF3E, EIF3F, EIF3H, EIF3L, EIF3M, EIF4A1, EIF4B, EIF5, EPSTI1, ETV3, ETV6, EVI2B, F5, FAU, FCAR, FCER1G, FCGR1A, FCGRT, FCN1, FKBP5, FMNL1, FNIP1, FOS, FOSB, FOSL2, FTH1, G0S2, GADD45B, GALNT3, GID8, GLTP, GMFG, GPATCH2L, GPR183, GPR65, GPX4, GRN, H3-3B, HBA1, HBA2, HBB, HBEGF, HBP1, HERC5, HERPUD2, HES4, HIF1A, HINT1, HLA-DMA, HLA-DMB, HLA-DPA1, HLA-DPB1, HLA-DQA1, HLA-DQA2, HLA-DQB1, HLA-DRA, HLA-DRB1, HMGA1, HMGB1, HMGB2, HNMT, HNRNPA0, HNRNPA1, HNRNPF, HP, HSD17B11, HSP90AB1, HSPA9, ID2, IDO1, IDS, IER3, IFFO2, IFI27, IFI30, IFI35, IFI44, IFI44L, IFI6, IFIH1, IFIT1, IFIT2, IFIT3, IFITM1, IFITM10, IFITM2, IFITM3, IFNB1, IFNGR2, IGBP1, IL1B, IL6, IL6R, IRF1, IRF2BP2, IRF7, IRS2, ISG15, ISG20, ITGAE, ITGAX, ITGB2, IVNS1ABP, JCHAIN, JUNB, JUND, KDM6B, KLF11, KLF3, KLF4, KLF6, KLF7, KLF9, KLHDC7B, KLHL5, KPNB1, KRR1, LAP3, LAPTM5, LDLR, LGALS1, LGALS3BP, LILRA6, LILRB1, LILRB4, LITAF, LMNA, LONRF1, LRRC4, LSP1, LTA4H, LUC7L3, LY6E, MAFG, MAN2B1, MAP3K2, MARCKS, MARCKSL1, MBP, MCRIP2, MEF2D, MGAT1, MGAT4A, MGST1, MIDN, MNDA, MOB3A, MPC2, MS4A4A, MS4A7, MT-ATP6, MT-CO1, MT-CO2, MT-CO3, MT-CYB, MT-ND1, MT-ND3, MT-ND4, MT2A, MX1, MX2, MXD4, MYL12A, MYL6, MYOF, NACA, NAMPT, NANS, NAP1L1, NCOA7, NDUFA1, NDUFA3, NDUFB1, NFE2L2, NFKBIZ, NIBAN1, NINJ1, NMD3, NOP53, NPM1, NR4A1, NRGN, NRIP1, NUCLEOLIN, NUDT3, OAS1, OAS2, OAS3, OASL, OAZ1, OGFR, OGFRL1, OLR1, OSM, OTOF, OTUD1, PABPC1, PABPN1, PAG1, PARP14, PATL1, PCBP2, PDCD4, PEBP1, PELI1, PFN1, PHACTR1, PHB2, PHLDA1, PICALM, PID1, PITPNA, PLA1A, PLAC8, PLCB1, PLEKHO1, PLEKHO2, PLIN2, PLP2, PLSCR1, PMAIP1, PNISR, PNN, PNRC1, POLR1D, POU2F2, PPIF, PPM1K, PPP1R14B, PPP1R15A, PPP2R5C, PRDM1, PRMT2IP, PRPF40A, PTCH2, PTGER4, PTGS2, RAB31, RACK1, RAE1, RALGDS, RANBP2, RAP2B, RARA, RBM3, RBM5, RBM8A, RBMX, RELT, RFLNB, RGCC, RGS2, RHOB, RHOQ, RIN2, RIN3, RIPOR2, RIT1, RNASE2, RNF145, RNF166, ROMO1, RPL10, RPL10A, RPL11, RPL13, RPL14, RPL15, RPL17, RPL18, RPL19, RPL22, RPL23, RPL23A, RPL24, RPL26, RPL27, RPL29, RPL3, RPL30, RPL32, RPL35A, RPL36A, RPL37, RPL4, RPL5, RPL6, RPL7, RPL7A, RPL9, RPLP0, RPLP1, RPS10, RPS11, RPS12, RPS13, RPS14, RPS15A, RPS16, RPS2, RPS20, RPS21, RPS23, RPS24, RPS27A, RPS3, RPS3A, RPS4X, RPS4Y1, RPS5, RPS6, RPS7, RPS8, RPSA, RSAD2, RXRA, S100A10, S100A11, S100A12, S100A4, S100A6, S100A8, S100A9, SAMSN1, SAP30, SAR1A, SBNO1, SEC11A, SELL, SERF2, SERPINA1, SERTAD1, SERTAD3, SF1, SFPQ, SGK1, SGMS1, SGMS2, SH3BP2, SHISA5, SIGLEC1, SIVA1, SLC16A7, SLC1A3, SLC25A3, SLC25A5, SLC25A6, SLC43A2, SLC71A1, SLC7A7, SMAD3, SMARCA5, SMOX, SMS, SNX18, SOCS1, SOD2, SORL1, SOX4, SP3, SQSTM1, SRP72, SRSF4, SSR2, SYNJ2, TAGAP, TASL, TCN2, TET3, TGFB1, TGFBI, THBD, THBS1, TKT, TMEM123, TMEM176A, TMEM176B, TMEM70, TMSB10, TNF, TNFAIP2, TNFAIP3, TNFAIP8, TNFRSF1A, TNNT1, TOMM20, TOMM7, TPD52L2, TPM3, TPT1, TRIM22, TRIM38, TSPO, TTC3, TXNIP, TYMP, UBA52, UBE2Q2, UBE2R2, UPP1, UQCR11, USP12, USP18, USP22, VCAN, VEGFA, VMP1, WTAP, XAF1, YBX1, ZBTB16, ZBTB7A, ZC3HAV1, ZEB2, ZFAND6, ZFP36L1, ZFP36L2, ZFYVE16, ZMIZ1, ZNF281, ZNF331, ZNF385A, ZNF503, ZNF787, ZNFX1

Column: mmc6.xlsx-DEG_Cluster12-Cluster_12
Genes (1264): ABCA1, ABCG1, ABI1, ABR, ABRACL, ACAP2, ACSL1, ACSL3, ACTB, ACTG1, ACTR2, ADAM10, ADAM17, ADAM8, ADAM9, ADAR, ADD1, ADGRE1, ADGRE2, ADM, ADPRH, ADRB2, AFF1, AFF4, AGO1, AGRN, AHCYL1, AHNAK, AKAP9, AKNA, ALAS1, ALCAM, AMPD2, ANAPC16, ANAPC5, ANKRD10, ANKRD28, ANKRD33B, ANKRD44, ANP32A, ANP32B, ANXA1, ANXA2, AP1S2, AP2A1, AP5B1, APBB1IP, APEX1, APLP2, APOBEC3A, APOBR, APOL2, APOL6, AQP9, ARAP1, ARAP2, ARGLU1, ARHGAP30, ARHGAP45, ARHGDIB, ARHGEF1, ARHGEF2, ARID1A, ARID1B, ARID3A, ARID4B, ARID5A, ARL4C, ARL5A, ARL5B, ARL6IP1, ARL6IP4, ARL6IP5, ARL8B, ARMCX6, ARPC2, ARPC4, ARRB2, ARRDC4, ASAH1, ASGR1, ATF3, ATF5, ATF7IP, ATG16L2, ATG2A, ATM, ATP1B1, ATP2C1, ATP5F1A, ATP5MC2, ATP5MG, ATP5PB, ATP5PO, ATP6V1B2, ATP6V1F, ATRX, AZIN1, B3GNT2, B3GNT5, B4GALT5, BACH1, BAZ2B, BCL11A, BCL2, BCL2A1, BCL2L11, BIN1, BIN2, BLVRA, BORCS7, BRAF, BRCA2, BRD2, BRWD1, BTAF1, BTF3, BTF3L4, BTG3, C11orf71, C12orf57, C1orf56, C21orf91, C3AR1, C5AR1, C9orf72, C9orf78, CACNA1A, CACUL1, CACYBP, CALHM6, CALM1, CALM2, CAMK2D, CAP1, CAPG, CAPZA2, CAPZB, CARD19, CARD8, CASP1, CAST, CAT, CBL, CCDC117, CCDC12, CCL3, CCL3L1, CCL4, CCL4L2, CCL5, CCM2, CCNDBP1, CCNG2, CCNI, CCNK, CCNL1, CCT3, CCT6A, CCT8, CD109, CD14, CD163, CD1D, CD2AP, CD300LF, CD37, CD38, CD4, CD46, CD48, CD55, CD63, CD69, CD74, CD80, CD83, CD93, CD99, CDADC1, CDC42, CDC42EP3, CDC42SE1, CDC42SE2, CDC73, CDK16, CDKN1A, CDKN1C, CDKN2A, CDKN2B, CEBPA, CEBPB, CEBPD, CELF2, CEP350, CERS6, CERT1, CES1, CFLAR, CGAS, CH25H, CHMP4A, CHMP5, CHST15, CHST2, CIB1, CIITA, CIMAP1B, CIRBP, CITED2, CKAP4, CKLF, CLEC12A, CLEC4A, CLIC2, CLINT1, CLN3, CLNS1A, CLU, CMPK1, CMPK2, CMTM3, CMTM6, CNBP, COMMD6, COQ7, CORO1A, COTL1, COX7A2L, CPEB2, CPPED1, CRBN, CREB5, CREM, CSDE1, CSF1R, CSK, CSNK2A1, CSRNP1, CTBP2, CTCF, CTDSP1, CTDSP2, CTSB, CTSC, CTSD, CTSL, CTSS, CXCL10, CXCL11, CXCL16, CXCL8, CXXC5, CYC1, CYCS, CYLD, CYP1B1, CYTH4, CYTIP, DAP, DAPK1, DAPP1, DBF4, DBI, DBP, DCP1A, DDX17, DDX18, DDX21, DDX3X, DDX3Y, DDX46, DDX5, DDX6, DDX60, DDX60L, DEDD2, DEF8, DEFB1, DENND1B, DENND4A, DENND5A, DGCR6, DHX58, DIP2B, DIPK2A, DNAAF1, DNAJA1, DNAJB4, DNAJB6, DNAJC15, DOCK2, DOCK4, DOK2, DPYD, DRAM1, DRAM2, DSE, DSTN, DTX3L, DUSP1, DUSP6, DYNC1H1, DYNLL1, DYNLT1, EBLN2, EEF1A1, EEF1B2, EEF1D, EEF1G, EEF2, EGR1, EGR3, EHD1, EHD4, EID1, EID2, EIF1, EIF2AK2, EIF2S2, EIF2S3, EIF3D, EIF3E, EIF3F, EIF3H, EIF3K, EIF3L, EIF3M, EIF4A1, EIF4A2, EIF4B, EIF4G2, ELF1, ELF2, ELK3, ELL2, EMP1, ENDOD1, ENG, ENPP2, ENTPD1, EPB41, EPN1, EPSTI1, EREG, ERICH1, ESD, ESYT2, ETF1, ETV3, EVI2A, EXOSC9, EXT1, EZH2, FAM110A, FAM120A, FAM76B, FAM8A1, FAS, FBL, FBP1, FBXL5, FBXO34, FCGR1A, FCN1, FDX1, FEM1C, FFAR2, FGR, FKBP1A, FMNL1, FNBP1, FNBP4, FNDC3A, FNDC3B, FNIP2, FOS, FOXC1, FOXP1, FTH1, FTL, FUS, FUT4, FXYD5, FYB1, FYN, FZD1, G3BP1, GABARAPL1, GADD45B, GADD45GIP1, GAK, GALNT2, GALNT3, GAPDH, GAS7, GBP1, GBP4, GBP5, GBP7, GCA, GCC2, GCH1, GCLC, GDI2, GID8, GIT2, GLIPR1, GLRX5, GLTP, GLUL, GMPR, GNA13, GNAI2, GNAI3, GNAQ, GNB2, GNB4, GNG2, GNLY, GNPTAB, GNS, GP1BB, GPBP1, GPCPD1, GPR155, GPR65, GPT2, GRAMD1B, GRB2, GRK2, GRK3, GRN, GSTM3, GSTP1, GTF2B, GTPBP1, GTPBP4, H1-10, H3-3A, H3-3B, HADHA, HBEGF, HCK, HCLS1, HECA, HELZ2, HERC5, HERC6, HERPUD1, HES4, HHEX, HIF1A, HINT1, HLA-A, HLA-B, HLA-C, HLA-DMA, HLA-DMB, HLA-DPA1, HLA-DPB1, HLA-DQA1, HLA-DQA2, HLA-DRA, HLA-DRB1, HMGB1, HMGB3, HMGN1, HMGN2, HMGN3, HMOX1, HNRNPA0, HNRNPA1, HNRNPA2B1, HNRNPA3, HNRNPDL, HNRNPF, HNRNPH1, HNRNPH3, HNRNPK, HNRNPLL, HNRNPR, HP1BP3, HRH2, HSD17B11, HSH2D, HSP90AB1, HSPA8, HSPA9, ID2, IDO1, IDS, IER2, IER3, IFI27, IFI35, IFI44, IFI44L, IFI6, IFIH1, IFIT1, IFIT2, IFIT3, IFIT5, IFITM1, IFITM3, IFNA1, IFNA14, IFNA2, IFNA8, IFNB1, IFNE, IFNGR2, IFNW1, IGFLR1, IL10RA, IL12A, IL15, IL15RA, IL16, IL17RA, IL1R1, IL1RAP, IL1RN, IL27, IL4I1, IL6, IL6ST, IMMT, INHBA, INSIG1, IRAK1, IRAK2, IRAK3, IRF7, IRF8, ISCU, ISG15, ISG20, ITGA4, ITGA5, ITGAE, ITGAM, ITGB2, ITGB8, ITPRID2, JAG1, JAML, JARID2, JDP2, JOSD1, JPT1, JUNB, KCNK6, KCNMA1, KDM5B, KDM6A, KIF22, KIF5B, KLF11, KLF2, KLF3, KLF4, KLF6, KLF9, KLHDC7B, KMT2A, KMT2C, KRR1, KRT10, LAMTOR4, LAP3, LBR, LCP1, LCP2, LDLR, LEPROT, LFNG, LGALS1, LGALS3, LGALS3BP, LGALS9, LHFPL2, LILRA5, LILRB1, LILRB2, LILRB4, LIMD2, LMNB1, LNPEP, LONRF1, LPIN2, LPP, LRRC25, LRRC4, LRRFIP1, LRRFIP2, LRRK2, LSM6, LSP1, LST1, LTA4H, LUC7L3, LY6E, LYPD2, LYSMD2, LYST, MACF1, MAD1L1, MAF1, MAFB, MAFF, MAP1LC3A, MAP3K1, MAP3K20, MAP3K3, MAP3K8, MAP4K4, MAP7D1, MAPK6, MAPKAPK2, MAPKAPK3, MAPRE2, MARCHF1, MARCKSL1, MARCO, MASTL, MAT2A, MAX, MBNL1, MDM2, MDM4, MED13, MED13L, MEF2C, MFNG, MGAT4A, MIA3, MIDN, MIS18BP1, MITF, MKNK2, MLXIP, MMD, MN1, MOB3A, MOV10, MPEG1, MPHOSPH8, MPP1, MRPS35, MS4A4A, MS4A7, MSR1, MT-ATP6, MT-CO1, MT-CYB, MT-ND4, MT-ND5, MT2A, MTCH1, MTMR14, MTSS1, MX1, MX2, MXD1, MXI1, MYCBP2, MYL12A, MYLIP, MYO1F, MYO9B, N4BP1, N4BP2L2, NAAA, NABP1, NACA, NAIP, NAMPT, NANS, NAP1L1, NAPA, NARS1, NCF1, NCF2, NCOA3, NCOA7, NCS1, NDUFA11, NDUFB5, NDUFV2, NDUFV3, NECTIN2, NEDD4L, NEMP1, NEU4, NEURL3, NEXN, NFAT5, NFIC, NFIL3, NFKB1, NFKB2, NFKBIA, NFKBID, NFKBIZ, NIFK, NIN, NMI, NOP10, NOP53, NOTCH2, NPC2, NPM1, NR3C1, NR4A1, NR4A2, NR4A3, NRIP1, NRP2, NT5C3A, NUCKS1, NUCLEOLIN, NUDT3, NUFIP2, NUMB, NUP50, NXT1, OAS1, OAS2, OAS3, OASL, OAZ2, ORAI2, OSER1, OTUD1, P2RX4, P2RY13, PABPC1, PAIP2, PAPOLA, PARK7, PARP12, PARP14, PARP9, PATL1, PAXBP1, PCBP2, PCGF5, PCSK7, PDCD4, PDCD6, PDE4A, PDE4B, PDLIM7, PEBP1, PECAM1, PELI1, PER1, PF4, PFDN2, PFDN5, PFKFB3, PFN1, PGAM1, PGAP1, PHB2, PHKB, PHLDA1, PIAS1, PID1, PIGA, PIK3AP1, PIK3CG, PILRB, PIM3, PLA1A, PLAC8, PLAUR, PLBD1, PLCG2, PLEK, PLEKHF2, PLEKHM2, PLEKHO1, PLIN2, PLSCR1, PMAIP1, PML, PNISR, PNN, PNPLA8, PNPT1, POLD4, POLR1F, POLR2B, POLR2J3, POLR2L, POU2F2, PPBP, PPCS, PPHLN1, PPIG, PPIP5K2, PPM1F, PPM1K, PPP1CA, PPP1CB, PPP1CC, PPP1R12A, PPP1R15A, PPP1R18, PPP1R9B, PPP2R2D, PPP3CA, PPP4R2, PRAM1, PRDM1, PRDM8, PRKAR1A, PRKCB, PRKDC, PRMT2, PRMT2IP, PRPF8, PRXL2C, PSIP1, PSMA3, PSMB8, PSTPIP2, PTAFR, PTBP1, PTGER4, PTGES3, PTGS2, PTMA, PTP4A2, PTPN1, PTPN6, PTPRC, PTPRE, PTX3, PYM1, PYURF, QKI, RAB11FIP1, RAB12, RAB4A, RAB5A, RAB8A, RAB8B, RAC1, RACK1, RAF1, RAN, RAP1A, RAP2B, RASGEF1B, RASGRP3, RASSF2, RBBP4, RBBP6, RBM26, RBM3, RBM4, RBM47, RBMS2, RBPJ, RCSD1, RDX, RELT, RGL1, RGS19, RGS2, RHEB, RHEBL1, RHOB, RHOC, RHOF, RHOG, RHOU, RICTOR, RIGI, RIN2, RIN3, RIPK1, RIPK2, RIPOR2, RLIM, RNASE2, RNASE6, RNASEK, RNF166, RNF19A, RNF19B, RNF213, RNPEPL1, RNPS1, RP2, RPL10, RPL10A, RPL11, RPL12, RPL13, RPL13A, RPL14, RPL15, RPL17, RPL18, RPL18A, RPL19, RPL21, RPL22, RPL22L1, RPL23, RPL23A, RPL24, RPL26, RPL27, RPL27A, RPL3, RPL31, RPL32, RPL34, RPL35, RPL35A, RPL36A, RPL36AL, RPL38, RPL39, RPL4, RPL5, RPL6, RPL7, RPL7A, RPL8, RPL9, RPLP0, RPLP1, RPLP2, RPS10, RPS13, RPS14, RPS15A, RPS16, RPS17, RPS18, RPS2, RPS20, RPS23, RPS24, RPS25, RPS27, RPS27A, RPS3, RPS3A, RPS4X, RPS5, RPS6, RPS6KA1, RPS6KA3, RPS7, RPS8, RPS9, RPSA, RSAD2, RSL24D1, RSRP1, RTCB, RTRAF, RUBCN, RXRA, RYBP, S100A10, S100A12, S100A8, S100A9, SAMD4A, SAMD9, SAMD9L, SAR1A, SASH3, SAT1, SBNO1, SCARB2, SCIMP, SCPEP1, SEC11A, SEC14L1, SEC22C, SEC61B, SELENOK, SELL, SEPTIN6, SEPTIN7, SEPTIN9, SERBP1, SERPINB6, SERPINB9, SERPING1, SERTAD3, SET, SF1, SF3A3, SF3B5, SF3B6, SFPQ, SFT2D2, SGK1, SGMS1, SGMS2, SGTB, SH2D3C, SH3BP1, SH3BP2, SH3RF1, SHFL, SIAH2, SIGLEC1, SINHCAF, SIPA1, SIVA1, SKAP2, SKP1, SLAMF7, SLBP, SLC11A1, SLC16A3, SLC1A3, SLC25A28, SLC25A3, SLC25A37, SLC25A5, SLC25A6, SLC26A11, SLC30A1, SLC38A2, SLC39A8, SLC43A2, SLC4A7, SLC66A3, SLC71A1, SLC7A5, SLC9A8, SLCO3A1, SLFN5, SMARCA5, SMC3, SMCHD1, SMOX, SMU1, SNAP23, SNRNP70, SNRPE, SNU13, SNX17, SNX18, SNX27, SNX5, SOCS1, SOCS3, SOD1, SOD2, SORL1, SOX4, SP100, SP3, SPAG9, SPATS2L, SPG11, SPG21, SPI1, SPPL2A, SPRY2, SPTLC2, SQOR, SQSTM1, SRGAP2, SRGAP2C, SRP72, SRRM2, SRSF1, SRSF2, SRSF5, SRSF6, SRSF7, SRSF9, SSB, SSBP4, SSH2, SSNA1, ST13, ST8SIA4, STAT1, STAT2, STAT3, STK10, STK17B, STK4, STX11, STX7, SUMO2, SUMO3, SUN2, SYNE3, SYPL1, TACC1, TAF15, TAGAP, TAOK1, TAP1, TAPBP, TBC1D10C, TCF4, TCN2, TENT4A, TENT4B, TENT5A, TESC, TET2, TGFBI, TGFBR2, TGIF1, THEMIS2, THRAP3, TICAM1, TIMP2, TIPARP, TKT, TLE3, TLK1, TLR4, TMA7, TMC6, TMEM11, TMEM123, TMEM154, TMEM165, TMEM176B, TMPO, TMSB10, TNF, TNFAIP2, TNFAIP3, TNFAIP8, TNFRSF10B, TNFRSF1B, TNFRSF21, TNFSF10, TNFSF13B, TNFSF8, TNIP1, TNNI2, TNNT1, TNRC6B, TOMM22, TOMM6, TOMM7, TOP1, TOPORS, TP53BP2, TP53INP2, TPM3, TPM4, TPT1, TRAF1, TRAF3IP2, TREM1, TRIB1, TRIB2, TRIM22, TRIM25, TRIM26, TRIM44, TRIM56, TRIM8, TRIR, TRPS1, TSC22D2, TSC22D3, TSNAX, TSPOAP1, TTC14, TTC3, TTC39C, TUBA1B, TWF2, TXN, TXNDC11, TXNIP, TYMP, UBA52, UBC, UBE2B, UBE2G2, UBE2I, UBE2L6, UBE2R2, UBE2Z, UBN2, UBR2, UCP2, UNC119, UPF2, UQCRB, UQCRC2, USP18, USP3, USP9Y, UTRN, VAMP2, VASP, VCPIP1, VIM, VMO1, VPS13C, VPS28, VPS35, VSIR, WARS1, WASF2, WDFY1, WDFY2, WDR26, WDR82, WHAMM, WIPF1, WNK1, WSB1, XAF1, XBP1, XRCC5, XRN1, XRN2, YBX3, YIPF4, YME1L1, YPEL2, YPEL3, YWHAB, YWHAQ, YY1, ZBP1, ZBTB43, ZBTB7A, ZC3HAV1, ZCCHC2, ZDHHC7, ZFAND2A, ZFC3H1, ZFP36L2, ZFYVE16, ZNF106, ZNF217, ZNF267, ZNF281, ZNF292, ZNF503, ZNF593, ZNF652, ZNF684, ZNF703, ZNFX1, ZNG1A

Column: mmc6.xlsx-DEG_Cluster12-Cluster_12_1
Genes (1409): ABCA1, ABCG1, ABHD12, ABI1, ABI3, ABR, ABRACL, ACAP2, ACSL1, ACSL3, ACTB, ACTR2, ADAM10, ADAM17, ADAM9, ADAR, ADD3, ADM, ADRB2, ADSS2, AFF4, AGRN, AIF1, AIMP1, AIP, AK2, AKAP9, ALAS1, ALCAM, ALDH2, AMPD2, ANAPC11, ANAPC13, ANKRD10, ANKRD28, ANKRD33B, ANKRD44, ANP32A, ANXA1, ANXA2, ANXA4, ANXA5, ANXA6, AP1G1, AP1S2, AP2A1, AP2B1, AP2S1, AP5B1, APBB1IP, APOBEC3A, APOBEC3C, APOBEC3G, APOBR, APOL2, APOL6, AQP9, ARAP1, ARHGAP30, ARHGAP9, ARHGDIB, ARID1B, ARID4B, ARID5A, ARL2, ARL4C, ARL6IP1, ARL6IP5, ARL8B, ARLN, ARMCX6, ARPC1B, ARPC2, ARPC3, ARPC4, ARPC5, ARRB1, ARRB2, ARRDC1, ASAH1, ASGR1, ATF3, ATF4, ATF5, ATF7IP, ATG16L2, ATM, ATOX1, ATP11A, ATP13A3, ATP1B1, ATP2B1, ATP2C1, ATP5F1A, ATP5F1C, ATP5F1E, ATP5IF1, ATP5MC1, ATP5MC2, ATP5ME, ATP5MF, ATP5MG, ATP5MJ, ATP5MK, ATP5PB, ATP5PD, ATP6V0E1, ATP6V1A, ATP6V1B2, ATP6V1D, ATP6V1F, ATP6V1G1, ATRX, ATXN10, AZIN1, B2M, B3GNT2, B3GNT5, B4GALT5, BACH1, BANF1, BATF3, BAX, BCAR3, BCL2A1, BCL2L11, BHLHE40, BIN1, BIN2, BIRC2, BLOC1S1, BLVRB, BRAF, BRCA2, BRI3, BST2, BTAF1, BTF3L4, BTG1, BTG3, BTK, BTN3A2, BZW1, C11orf58, C11orf71, C12orf57, C1orf162, C21orf91, C3AR1, C3orf38, C5AR1, C9orf72, C9orf78, CACNA1A, CACYBP, CALHM6, CALM2, CALM3, CALML4, CAMK1, CAMK2D, CAP1, CAPN2, CAPRIN1, CAPZA1, CAPZB, CARD16, CARD8, CARS2, CASP1, CAST, CAT, CBR1, CBX6, CCDC117, CCDC12, CCDC71L, CCDC88C, CCL2, CCL3, CCL3L1, CCL4, CCL4L2, CCL5, CCM2, CCND2, CCND3, CCNDBP1, CCNG2, CCNL1, CCPG1, CCT3, CCT5, CCT6A, CCT7, CCT8, CD109, CD2AP, CD2BP2, CD300A, CD300C, CD300E, CD300LF, CD36, CD37, CD38, CD52, CD53, CD55, CD69, CD79A, CD79B, CD80, CD83, CD93, CDADC1, CDC42, CDC42EP3, CDC42SE1, CDC73, CDK16, CDK2AP2, CDKN1C, CEBPD, CELF2, CEP350, CERS6, CERT1, CFD, CFL1, CFLAR, CHD1, CHD2, CHMP2A, CHMP4A, CHMP5, CHST11, CHST15, CIAO2A, CIAO2B, CIMAP1B, CITED2, CKLF, CLEC12A, CLEC2B, CLEC4A, CLEC7A, CLIC1, CLIC2, CLN3, CLNS1A, CLTA, CMIP, CMPK2, CMTM7, CNBP, CNIH4, CNOT1, CNPY2, CNPY3, CNTRL, COA3, COG3, COMMD10, COMMD8, COMMD9, COPB2, COPS5, COPS6, COPZ1, CORO1A, COTL1, COX5B, COX6A1, COX6B1, COX7A2, COX8A, COXFA4, COXFA4L3, CPEB2, CPEB4, CPPED1, CPSF2, CPSF6, CPVL, CRBN, CREB1, CREB5, CREM, CRIP1, CSF1R, CSF3R, CSK, CSNK1A1, CSNK2A1, CSRNP1, CSTB, CTBP2, CTNNA1, CTNNB1, CTSC, CTSS, CWF19L2, CX3CR1, CXCL10, CXCL11, CXXC5, CYBA, CYBB, CYBC1, CYLD, CYSLTR1, CYTH4, CYTIP, DAD1, DAP, DAPK1, DAPP1, DBF4, DBI, DBNL, DCAF7, DCP1A, DDX17, DDX18, DDX21, DDX27, DDX3X, DDX3Y, DDX46, DDX60L, DECR1, DEFB1, DENND10, DENND1B, DENND4A, DENND5A, DENR, DERL1, DGCR6, DGUOK, DHX58, DIAPH1, DMXL2, DNAAF1, DNAJA1, DNAJB4, DNAJB6, DNAJC8, DNMT1, DOCK11, DOCK2, DOCK4, DOCK8, DOK2, DPY30, DPYD, DPYSL2, DRAM1, DRAM2, DRAP1, DSE, DTNBP1, DUSP1, DUSP2, DUSP6, DUT, DYNC1H1, DYNC1I2, DYNLL1, DYNLRB1, EAF2, ECH1, ECHDC1, ECHS1, ECPAS, EEA1, EEF1A1, EFCAB14, EFHD2, EGR3, EHD4, EID1, EID2, EIF1, EIF1B, EIF2AK2, EIF2S1, EIF2S2, EIF4E2, EIF5, EIF5B, ELAVL1, ELF1, ELL2, ELOB, EMD, EMP1, EMP3, ENDOD1, ENO1, ENPP2, ENTPD1, EP300, EPB41L3, EPSTI1, EREG, ERH, ESYT2, ETF1, ETFA, ETV3, ETV6, EXOC1, EXOSC9, EXT1, EZH2, FABP5, FAM120A, FAM89B, FBP1, FBXL5, FBXO34, FBXO7, FCER1G, FCGR3A, FDX1, FEM1C, FERMT3, FES, FGD4, FGL2, FGR, FKBP15, FKBP1A, FKBP3, FKBP5, FLI1, FLOT2, FNBP4, FNIP2, FOS, FOSL2, FOXC1, FPR1, FPR2, FTH1, FTL, FYB1, FYN, FZD1, G0S2, GAB2, GABARAPL1, GABARAPL2, GADD45B, GADD45GIP1, GALK1, GALNT2, GALNT3, GAPT, GAS7, GASK1B, GBP1, GBP2, GBP4, GBP5, GBP7, GCH1, GCHFR, GDI2, GHITM, GIMAP1, GIMAP4, GIMAP7, GIT2, GLIPR1, GLRX, GLRX5, GMFG, GNA13, GNAI2, GNAQ, GNAS, GNB2, GNB4, GNG10, GNG2, GOLGA4, GOLPH3, GPBAR1, GPBP1, GPR183, GPSM3, GRAMD1B, GRB2, GRK3, GRK6, GSTM3, GSTP1, GTF2B, GTF2H5, GTPBP4, GYG1, GYPC, H3-3A, HACD4, HAGH, HAPLN3, HBA1, HBA2, HBB, HCK, HCLS1, HDAC1, HECA, HELZ2, HERC5, HERPUD1, HES4, HIF1A, HK1, HLA-A, HLA-C, HLA-DMA, HLA-DPB1, HLA-DQA1, HLA-DQB1, HLA-DRA, HLA-DRB1, HLA-E, HMGA1, HMGB2, HMGB3, HMGN2, HMOX1, HNRNPA3, HNRNPAB, HNRNPDL, HNRNPF, HNRNPK, HNRNPLL, HNRNPR, HNRNPUL2, HP1BP3, HRH2, HSBP1, HSP90AA1, HSP90AB1, HSP90B1, HSPA8, HSPB1, HSPD1, HSPE1, HVCN1, ICAM1, ICAM2, ID2, IDO1, IER2, IFI16, IFI30, IFI35, IFI44, IFIH1, IFIT1, IFIT2, IFIT3, IFIT5, IFITM1, IFITM10, IFITM2, IFITM3, IFNA1, IFNA14, IFNA8, IFNAR1, IFNE, IFNGR2, IFNW1, IGSF6, IKBIP, IL10RA, IL10RB, IL12A, IL15, IL15RA, IL1R1, IL1RAP, IL1RN, IL27, IL4I1, IL6, IL6R, IL6ST, IMP3, INHBA, INPP4A, INSIG1, IQGAP1, IRAK1, IRAK2, IRAK3, IRF1, IRF2BP2, IRF3, IRF8, ISCU, ISG15, ISG20, ITGA4, ITGA5, ITGAL, ITGAX, ITGB1, ITGB8, ITPR1, ITPRID2, JAG1, JAML, JARID2, JCHAIN, JDP2, JMJD1C, JOSD1, JPT1, JUN, JUND, KCNMA1, KCTD12, KDM1B, KDM5B, KDM6A, KDM6B, KIAA0930, KIAA1143, KIDINS220, KLF10, KLF2, KLF4, KLF6, KLF7, KMT2C, KPNA4, KPNB1, KRR1, KRTCAP2, LACTB, LAMTOR1, LAMTOR4, LAMTOR5, LAP3, LARS1, LAT2, LCOR, LCP1, LCP2, LDHA, LEPROT, LEPROTL1, LGALS1, LGALS3, LGALS9, LHFPL2, LILRA1, LILRA2, LILRB1, LILRB3, LILRB4, LIMD2, LLPH, LMAN2, LMNA, LONP2, LONRF1, LPIN2, LPP, LRRC25, LRRC4, LRRFIP1, LRRFIP2, LRRK2, LSM10, LSM6, LSM7, LSP1, LST1, LTB, LY6E, LY96, LYAR, LYN, LYST, LYZ, M6PR, MAFB, MAFF, MAP1LC3A, MAP2K1, MAP3K1, MAP3K2, MAP4, MAP4K3, MAP4K4, MAPK1, MAPK6, MAPKAPK2, MAPRE2, MARCHF1, MASTL, MAT2A, MAT2B, MAX, MBNL1, MBOAT7, MCOLN1, MCTS1, ME2, MEA1, MEAF6, MECP2, MED13, MED13L, MEF2C, MERTK, METAP2, MFSD1, MGST1, MIA3, MIS18BP1, MITD1, MITF, MKNK2, MLX, MN1, MNDA, MOB1A, MPEG1, MPHOSPH8, MPP1, MRPL1, MRPL13, MRPL18, MRPL20, MRPL27, MRPL34, MRPL52, MRPL57, MRPS12, MRPS18C, MRPS21, MRPS34, MRPS35, MRPS5, MRPS6, MS4A4A, MS4A6A, MS4A7, MSN, MSRB1, MT-ATP6, MT-CO2, MT-CO3, MT-CYB, MT-ND1, MT-ND3, MT1X, MTCH1, MTIF3, MTLN, MTSS1, MX1, MX2, MXD1, MYCBP, MYCBP2, MYDGF, MYH9, MYL12A, MYL12B, MYL6, MYLIP, MYO1F, MYO1G, MYOF, N4BP1, NAAA, NABP1, NADK, NAGA, NAGK, NAIP, NAPRT, NARS1, NBPF19, NCF4, NCOA4, NCOA7, NCS1, NDFIP1, NDUFA1, NDUFA13, NDUFA3, NDUFAB1, NDUFAF3, NDUFB1, NDUFB2, NDUFB3, NDUFB5, NDUFB7, NDUFS3, NDUFS5, NDUFS6, NDUFV2, NDUFV3, NECTIN2, NEDD4L, NEDD8, NEMP1, NEU4, NEURL3, NEXN, NFAT5, NFIL3, NFKB1, NFKB2, NFKBIA, NIBAN1, NICOL1, NIN, NINJ1, NMT1, NOP10, NOTCH2, NPL, NR3C1, NR4A2, NR4A3, NRDC, NRIP1, NRIP3, NRP2, NSD1, NSL1, NUDC, NUDT16, NUMB, OAS1, OAS3, OASL, OAZ1, OAZ2, OCIAD1, ORAI2, ORAI3, OSCAR, OSER1, OST4, OSTF1, OTOF, OTUD1, P2RX4, P2RY13, PA2G4, PABPC4, PAIP2, PAK1, PAK2, PAPSS1, PARK7, PARP1, PARP14, PARVG, PATL1, PBRM1, PCBP2, PCGF5, PCID2, PCMT1, PDCD6, PDCD6IP, PDE4A, PDE4B, PDHB, PDIA6, PECAM1, PELI1, PER1, PFDN6, PFKFB3, PFN1, PGAP1, PGK1, PHACTR1, PHB1, PHKB, PHLDA1, PILRA, PIM3, PIN4, PIP4K2A, PLA1A, PLAC8, PLAUR, PLCB2, PLEK, PLEKHB2, PLEKHF2, PLEKHJ1, PLEKHM2, PLK3, PLPBP, PLXNC1, PMAIP1, PML, PMVK, PNPLA6, PNPLA8, PNPT1, PNRC1, PNRC2, POLD4, POLR1F, POLR2F, POLR3GL, POMP, POP5, POU2F2, PPA1, PPCS, PPDPF, PPIF, PPIP5K2, PPM1F, PPM1G, PPP1CA, PPP1CB, PPP1CC, PPP1R15A, PPP2R2D, PPP3CA, PPP4R2, PPT1, PRAM1, PRDM1, PRDM8, PRDX1, PRDX3, PRDX5, PRELID1, PRKAG2, PRKAR1A, PRKCB, PRMT2, PRR13, PRXL2C, PSAP, PSMA1, PSMA3, PSMA4, PSMA5, PSMA7, PSMB10, PSMB3, PSMB9, PSMC5, PSMD1, PSMD12, PSMD13, PSMD4, PSME1, PSME2, PSTPIP2, PTAFR, PTEN, PTGES3, PTGS2, PTMA, PTPN1, PTPN6, PTPRC, PTTG1IP, PTX3, PYCARD, PYURF, QKI, RAB10, RAB11A, RAB11FIP1, RAB31, RAB5A, RAB5IF, RAB8B, RAC1, RAC2, RAF1, RALB, RALBP1, RAN, RAP1A, RAP1B, RAPGEF1, RASAL3, RASGRP3, RASSF2, RASSF3, RB1, RBBP4, RBBP6, RBL2, RBM26, RBM3, RBM39, RBM7, RBMS2, RBPJ, RBX1, RCAN3, RCSD1, REEP3, REEP5, REL, RER1, RGCC, RGL1, RGS1, RGS18, RGS19, RHEB, RHEBL1, RHOA, RHOG, RHOT1, RHOU, RICTOR, RIGI, RIN2, RIPK1, RIPK2, RIPOR2, RLIM, RNASET2, RNF13, RNF141, RNF144B, RNF145, RNF149, RNF181, RNF19A, RNF19B, ROMO1, RP2, RPL13A, RPL21, RPL27A, RPL30, RPL31, RPL35, RPL37, RPL41, RPP21, RPS11, RPS16, RPS17, RPS19, RPS27, RPS27L, RPS29, RPS4Y1, RPS6KA1, RPS6KA3, RRAGC, RRAS, RREB1, RSAD2, RSRC1, RSRC2, RTCB, RTF2, RTN4, RUFY3, RUNX3, RYBP, S100A10, S100A11, S100A4, S100A6, SAMD9, SAMHD1, SAP30, SAR1A, SARAF, SASH3, SAT1, SATB1, SCAMP2, SCIMP, SCLT1, SCP2, SCPEP1, SDHC, SDHD, SEC22C, SEC61G, SELENOF, SELENOH, SELENOK, SELENOW, SELPLG, SEM1, SEPTIN6, SEPTIN7, SEPTIN9, SERBP1, SERF2, SERPINA1, SERPINB9, SET, SF3B6, SFT2D1, SFT2D2, SGMS1, SGTB, SH3BGRL, SH3BGRL3, SH3BP2, SH3KBP1, SH3RF1, SHFL, SHISA5, SIAH2, SIDT2, SIGLEC10, SIGLEC14, SIPA1, SKAP2, SKI, SKIC8, SKP1, SLA, SLAMF7, SLC11A1, SLC16A3, SLC16A7, SLC1A3, SLC24A4, SLC25A11, SLC25A28, SLC25A37, SLC26A11, SLC38A10, SLC38A2, SLC66A2, SLC6A6, SLC71A1, SLC71A2, SLC7A5, SLC8A1, SLC9A8, SLIRP, SLTM, SMAP2, SMARCA5, SMC1A, SMC3, SMCHD1, SMCO4, SMG1, SMIM14, SMIM7, SMOX, SMU1, SNAP23, SNRPD2, SNRPD3, SNRPE, SNRPG, SNU13, SNX1, SNX17, SNX18, SNX2, SNX27, SNX3, SNX5, SNX6, SNX9, SOCS1, SOD2, SPAG9, SPATS2L, SPCS2, SPG11, SPG21, SPHK1, SPI1, SPN, SPRY2, SRC, SRGAP2, SRI, SRP14, SRP9, SRRM1, SRSF7, SSH2, SSNA1, ST8SIA4, STAT6, STK10, STK17A, STK17B, STK38, STK4, STMP1, STX11, STX7, STXBP2, SUCLG1, SUMO2, SYK, SYNE3, SYNGR2, TAF15, TAGAP, TALDO1, TAOK1, TAOK3, TAPBP, TBC1D10C, TBCA, TBL1XR1, TBXAS1, TCF25, TCF4, TCF7L2, TENT4A, TENT4B, TENT5A, TFG, TFRC, TGFBR2, TGIF1, THOC7, TICAM1, TIMM8B, TIMP1, TIPARP, TLN1, TLNRD1, TLR4, TM9SF4, TMA7, TMBIM4, TMBIM6, TMC6, TMCO1, TMEM131L, TMEM154, TMEM165, TMEM167A, TMEM179B, TMEM230, TMEM258, TMEM35B, TMEM59, TMOD3, TMPO, TMSB4X, TMT1A, TMX2, TNFAIP3, TNFAIP8, TNFRSF10B, TNFRSF1B, TNFRSF21, TNFSF10, TNFSF13B, TNFSF8, TNIP1, TNRC6B, TOMM6, TOP1, TP53BP2, TP53INP2, TPI1, TPM4, TPPP3, TPST2, TPT1, TRAF1, TRAF3IP2, TRAPPC1, TRAPPC5, TREM1, TRIB2, TRIM25, TRIM26, TRIM38, TRIM44, TRIM56, TRIM8, TRMT112, TRPS1, TSC22D2, TSC22D3, TSLIG1, TSNAX, TSPAN14, TSPO, TSPOAP1, TTC1, TTC39C, TUBB4B, TUT7, TXN, TXN2, TXNDC11, TXNDC17, TXNIP, TYMP, TYROBP, UBA1, UBA3, UBC, UBE2I, UBE2K, UBE2L6, UBE2V2, UBE2Z, UBL5, UCP2, UNC119, UNC13D, UPF2, UPP1, UQCC2, UQCR10, UQCR11, UQCRB, UQCRQ, USP12, USP18, USP3, USP9Y, UTRN, VAMP2, VAMP8, VASP, VBP1, VCAN, VCL, VCPIP1, VDAC3, VEGFA, VIM, VPS13C, VPS28, VPS29, VPS35, VPS41, VPS53, VSIR, WARS1, WAS, WASF2, WASHC3, WDFY1, WDR33, WDR83OS, WHAMM, WIPF1, WNK1, WTAP, XBP1, XRCC5, XRN1, XRN2, YBX3, YIPF4, YME1L1, YPEL2, YPEL3, YPEL5, YWHAB, YWHAE, YWHAH, YWHAQ, YWHAZ, ZBP1, ZBTB16, ZBTB43, ZC3HAV1, ZCCHC2, ZEB2, ZFAND2A, ZFAND5, ZFC3H1, ZFP36L2, ZFY, ZMAT2, ZMAT5, ZNF106, ZNF267, ZNF503, ZNF593, ZNF684, ZNFX1, ZNHIT1
